Paper: PMC4231109
Source: Rummagene, which extracts columns of genes from supplementary tables. Genes are given as human symbols even where the study used another organism, and not in the table's order.

Column: pone.0113105.s003.xls-SHARED_DOWNREGULATED_GENES-Unnamed_3
Caption: S1 and the genes shared by both cell lines are represented in Tables S2, **S3**  Supplementary data. Downregulated genes list shared in both cell lines.(XLS)  Click here for additional data file
Genes (149): ABHD1 ACVRL1 ADAMTS2 ADAMTSL1 ADORA2B AHNAK AJUBA AMHR2 APBA1 AQP10 AQP3 ARHGAP6 ATOH8 ATP7A BAMBI BLVRB C1QL4 C1R CACNA1G CAPG CCDC88B CD9 CHRM1 CHST15 CHST3 CNN1 CNN2 COL9A3 COLEC12 COPZ2 COX8C CPT1A CRLF1 CRYGC CSDC2 CSRP1 CTSH CUX2 CYBRD1 DBP DEPTOR DHRS2 DIRAS2 DPYD DUSP2 EDNRA EHD2 EML5 ENHO ENPP2 EPAS1 EXPH5 FAM114A1 FAM43B FGFR2 FGFR3 FGL1 FLT3LG FMOD FZD8 GALNT6 GCHFR GFRA2 GLIPR2 GPR155 GREM2 H2AC25 HAND1 HEATR5A HES4 HES5 HEYL HOXD1 HPCAL4 HR HS3ST5 ID1 ID2 INHA ITPR1 KCNMA1 KCTD16 KCTD8 KDELR3 KLK1 KLK3 KLK4 LAYN LIMCH1 LKAAEAR1 LRRN3 LYN MITF MTUS1 MYCL NCAM2 NEK1 NLRX1 NPB NPY NPY2R NRTN PARVA PCGF1 PCGF5 PDE4A PIEZO1 PLCB1 PPARG PRIMA1 PRKCH PROCR PTAR1 PTPRH PTPRU RAB31 RCN3 RHBG RSAD2 S100A3 SACK1G SAMD11 SLC2A12 SLITRK6 SMAD6 SMAD7 SMAD9 SNAI2 SOD3 STING1 STK3 SULT1C4 SYN2 SYTL4 TAFA5 TESC TLX2 TMEM200B TMT1A TRIM29 TRIM7 TTC8 UBE2QL1 UGT3A2 UNC5B VIPR2 VSIG10L VTCN1 ZNF217

Column: pone.0113105.s001.xls-UP_and_DOWNREGULATED_GENES-SK-N-DZ_DOWNREGULATED
Caption: The sets of genes up and dowregulated for each cell line are summarized in **Table S1**  Supplementary data. Up and downregulated genes list from the expression array in each cell line.(XLS)  Click here for additional data file
Genes (918): ABCA12 ABCA2 ABCB8 ABCC6 ABCC8 ABCD1 ABCD2 ABCG4 ABHD1 ABLIM2 ABTB1 ACACB ACADS ACOT11 ACOT4 ACOXL ACP3 ACSF2 ACTG2 ACVRL1 ADA ADAMTS2 ADAMTS7 ADAMTS9 ADAMTSL1 ADAMTSL2 ADCY1 ADCY5 ADGRB2 ADM ADORA2B ADRA2A ADSS1 AFAP1L2 AGRN AHNAK AHNAK2 AIF1L AJUBA AK5 AK7 AKNAD1 AKR1C1 AKR1C3 ALDH3A1 ALDH6A1 ALK ALKAL2 AMHR2 AMN1 ANG ANGPT1 AOX1 APBA1 APOA1 APOBEC3C APOBEC3F APOL6 APOLD1 AQP1 AQP10 AQP3 ARHGAP6 ARHGEF16 ARHGEF19 ARHGEF28 ARHGEF39 ARHGEF4 ARL4D ARL6IP6 ARNT ART5 AS3MT ASF1B ATOH7 ATOH8 ATP1B2 ATP7A ATP8A2 ATP8B3 B3GNT7 BAIAP2L1 BAMBI BCL11A BCL2 BCO2 BFSP1 BLVRB BMAL1 BMF BRME1 BST1 BTBD8 BTN3A1 C11orf91 C14orf132 C16orf89 C1QL1 C1QL4 C1QTNF2 C1QTNF6 C1R C1RL C1S C1orf115 C1orf74 C2orf72 C5 C5orf58 C8orf48 CABLES2 CABP1 CACNA1G CACNG1 CACNG6 CADPS CALHM2 CAPG CAPNS2 CARF CARHSP1 CASP7 CAVIN1 CBFA2T3 CBLN3 CCDC116 CCDC88B CCL2 CCND1 CCNG2 CD14 CD8A CD9 CDH15 CDK19 CDK2 CDKN1C CEBPA CELF2 CELSR1 CERS4 CFAP77 CFD CHADL CHGA CHRM1 CHST15 CHST3 CHST8 CILP2 CITED4 CLCF1 CLDN5 CLIP3 CLYBL CNFN CNN1 CNN2 CNTNAP5 COL8A2 COL9A2 COL9A3 COLEC12 COLQ COPZ2 CORO7 COX8C CPAMD8 CPT1A CREB3L3 CRIP1 CRLF1 CRTAC1 CRTAP CRYGC CRYL1 CSDC2 CSRP1 CTNNBIP1 CTSH CUL3 CUX2 CX3CL1 CYBRD1 CYP7B1 CYSRT1 DAPK2 DBH DBP DCXR DDB2 DECR2 DEF6 DENND1C DEPP1 DEPTOR DGKA DHPS DHRS12 DHRS2 DIPK1A DKK1 DLL1 DNAJC4 DNASE2 DPYD DRAXIN DRC12 DSE DUSP2 DUSP9 ECE2 ECEL1 ECHDC3 EDNRA EEIG2 EFHD1 EFNA1 EGFR EHD2 EHHADH ELAVL4 ELF4 EMID1 EMILIN3 EML3 EML5 ENG ENHO ENO3 EPAS1 EPB41L1 EPCAM EPHX1 EPHX2 ERCC2 ERMAP ETFBKMT ETNK2 EXPH5 EYA4 F10 F3 FAAH FAM114A1 FAM149A FAM186B FAM228A FAM43B FAM50B FAM78A FBLN7 FBXL8 FBXO2 FBXO24 FBXO27 FCGBP FDXR FECH FEZ1 FGF11 FGFR2 FGFR3 FGFRL1 FGL1 FLT3LG FLYWCH1 FN1 FNDC4 FOS FOSL2 FOXN3 FOXN4 FOXO1 FRMD4B FRRS1L FSTL5 FZD2 FZD8 G0S2 GAL3ST1 GALK1 GALNT12 GALNT18 GALNT6 GAMT GARNL3 GAS1 GAS2L2 GATA2 GATA3 GATA4 GCHFR GCOM1 GDPD5 GFRA2 GGACT GIT2 GLCE GLIPR2 GM2A GPR155 GPRIN1 GPSM2 GREM1 GREM2 GRK3 GRK6 GRTP1 GSTM2 GUCY1B1 H1-0 H1-10 H1-2 H1-3 H1-4 H1-5 H2AC1 H2AC12 H2AC13 H2AC14 H2AC15 H2AC16 H2AC25 H2AC4 H2AC6 H2AC7 H2BC13 H2BC18 H2BC26 H2BC9 H3C10 H3C11 H3C12 H3C2 H3C4 H3C6 H3C7 H3C8 H4C1 H4C11 H4C12 H4C13 H4C15 H4C2 H4C3 H4C4 H4C6 H4C8 H4C9 H6PD HAMP HAND1 HAPLN3 HDAC11 HDHD3 HEATR5A HEBP1 HEBP2 HES4 HESX1 HIRIP3 HLA-B HLA-C HLA-DMA HMGCL HMOX1 HOXC9 HOXD1 HOXD10 HOXD8 HPCA HPCAL4 HPX HR HRC HS1BP3 HS3ST5 HSD17B14 HSD17B6 HSD17B8 HSPA1L HSPA2 HTR7 HYKK ICAM4 ID1 ID2 IFI27L2 IFI6 IGFBP4 IGFLR1 IGLON5 IGSF1 IGSF22 IGSF8 IL10RB IL17RC IL27RA IL33 IL4R INAFM1 INAVA INPP5B IRAK2 IRF2BP1 IRF5 ITGA1 ITGA2B ITGA7 ITGB4 ITPR1 ITPRIPL2 IZUMO4 JADE2 JAKMIP3 JOSD2 JPH3 JUP KANK3 KANK4 KATNAL2 KATNBL1 KCNAB1 KCNH6 KCNK3 KCNK4 KCNMA1 KCNN4 KCNS1 KCNS3 KCTD13 KCTD16 KDELR3 KIAA1549L KIF21A KIF21B KIT KLF1 KLF5 KLHL26 KLHL35 KLLN KREMEN1 KRT9 LAMB2 LAYN LBH LCP1 LDHD LDLRAD4 LFNG LHX9 LIFR LIMCH1 LKAAEAR1 LLGL2 LOXL4 LRATD1 LRP10 LRRC23 LRRC32 LRRC56 LRRK1 LRRN2 LRRN3 LTBP3 LURAP1 LYL1 LYN LYRM9 MAFB MAGEH1 MAGI3 MAMLD1 MAN1C1 MAN2B2 MAOA MAP4K2 MAPK13 MARCHF11 MARCHF2 MARK4 MATN3 MBNL2 MBOAT1 MDFI MESP1 MESP2 METTL27 MFGE8 MGAT4A MGAT5B MICALL2 MIEF2 MIF4GD MITF MMD MMP11 MORC4 MORN1 MOSPD3 MPP1 MPPED2 MROH1 MROH8 MTSS1 MTUS1 MXD3 MYCL MYL7 MYO1E MYO1F MYOD1 MYOZ3 MYRF N4BP2L1 NAALAD2 NAGS NANOS3 NCAM1 NCAM2 NCKAP5 NDN NEBL NEK1 NEK7 NELL1 NFIB NFKB2 NHSL3 NLRX1 NMRK1 NMU NOD1 NOS2 NPB NPC2 NPL NPPB NPY NPY2R NRIP3 NRM NRTN NT5E NTN5 NTNG2 NTRK1 NTRK3 NUDT18 NUDT7 NUDT8 NUP62CL NYNRIN OCEL1 OGDHL OLFM2 OLFML2A OMP OPTN OSBP2 OTUB2 OTUD1 OXCT2 P2RX4 P2RY2 PABIR3 PACSIN1 PAIP2B PALM PALM3 PAOX PAPSS2 PAQR9 PAX9 PCBP3 PCDH8 PCDH9 PCGF1 PCGF5 PCOLCE2 PDE6B PDGFD PDK4 PDLIM3 PDLIM7 PEAR1 PGAM2 PGPEP1 PHLDA3 PHOX2A PIEZO1 PIGV PIGZ PIK3CD PIM1 PIP5KL1 PIPOX PKN1 PLAAT1 PLAUR PLCB1 PLCD3 PLD5 PLEKHB1 PLEKHF1 PLEKHG4 PLEKHG4B PLIN5 PLLP PLPP2 PLPPR2 PLPPR3 PLS1 PLXNC1 PMEPA1 PML PMM1 PNKP PNMA6A PNPLA2 PODNL1 POLH POTEB POTED POTEE POU6F1 PPARA PPARG PPM1J PPM1M PPP2R2C PPY PRDM5 PRIMA1 PRKACB PRKCH PROC PROCR PROX1 PRR5 PRSS27 PSME1 PSORS1C1 PTAR1 PTGER1 PTGER3 PTH1R PTK2B PTPN18 PTPRH PTPRU PXMP4 PYM1 PYROXD2 RAB20 RAB27A RAB31 RAB3A RAB3B RAB3IL1 RAB42 RAB4B RAI2 RALGPS1 RAMP2 RAPH1 RARRES2 RASA4 RASAL1 RASIP1 RASSF7 RBM24 RCN3 RECK RENBP RETREG1 RGMA RGS14 RHBG RHCE RHPN2 RIIAD1 RIMBP3 RIPOR3 RLN2 RMI2 RNF182 RNF208 RNF213 RNF215 ROM1 RORC RPL10 RPRM RPRML RPS6KA5 RRAS RRM2 RSAD2 RSPH1 RTBDN RXRA RYR1 S100A10 S100A3 S100A6 S100P SAMD1 SAMD11 SARDH SATB1 SCD5 SCG2 SEC14L2 SEL1L3 SELENOM SELENON SEMA5B SERTAD1 SEZ6 SFRP1 SGK1 SH3BGRL3 SH3BP5 SHD SIAE SIGIRR SIPA1 SIRPA SIRPB1 SKAP2 SLC16A14 SLC16A3 SLC1A7 SLC22A17 SLC22A5 SLC24A1 SLC25A41 SLC26A1 SLC27A6 SLC29A4 SLC2A10 SLC2A12 SLC30A3 SLC30A4 SLC37A1 SLC40A1 SLC44A2 SLC46A3 SLC66A3 SLC8A2 SLC8B1 SLITRK6 SMAD6 SMAD7 SMAD9 SMAGP SMARCD3 SMC5 SMIM14 SMTN SNAI2 SNPH SNTA1 SNX21 SOWAHD SOX12 SPACA3 SPACA6 SPATA4 SPC24 SPINT1 SPMIP6 SPOPL SPSB3 SRPX SRR ST3GAL3 ST6GAL2 ST6GALNAC5 ST8SIA2 ST8SIA5 STARD13 STARD5 STAU2 STBD1 STEAP1 STING1 STK3 STON1 STON1-GTF2A1L STPG1 STPG4 STX5 STXBP6 SULT1C4 SUSD3 SYCE2 SYCE3 SYN2 SYNE3 SYNM SYNPO SYT1 SYT12 SYT13 SYTL3 SYTL4 TAC3 TAFA5 TBX19 TBX20 TBXA2R TCEAL2 TCERG1L TCF15 TCF19 TCFL5 TDRD7 TENT5B TESC THAP2 THEMIS2 TICAM1 TK2 TKTL1 TLCD4 TLE2 TLE3 TLE6 TLX2 TLX3 TMEM121 TMEM130 TMEM134 TMEM141 TMEM150C TMEM200B TMEM266 TMEM37 TMEM45A TMEM52 TMEM54 TMEM86A TMEM8B TMT1A TMT1B TNFAIP8 TNFSF12 TNNI3 TNNI3K TNNT1 TNNT2 TOM1L2 TOX TOX2 TP53 TPPP3 TRAF3IP3 TRAM1L1 TRIM3 TRIM7 TRIP10 TSPAN10 TSPAN6 TTC23 TTC8 TTLL1 TUBA1C TXNIP TYROBP UBE2QL1 ULBP2 ULK2 UNC5B USP18 USP27X VCF2 VEGFB VIPR2 VMAC VSIG10L VSTM2L VWA5B2 WDR31 WDR91 WFDC2 WIPF1 WNT11 WNT6 WTIP YBX2 YPEL1 YPEL3 ZBTB42 ZC3H6 ZCWPW1 ZDHHC1 ZDHHC23 ZFP2 ZFYVE28 ZHX2 ZIC4 ZMAT4 ZMYND12 ZNF185 ZNF217 ZNF285 ZNF397 ZNF517 ZNF610 ZNF699 ZNF75D ZNF846 ZNF862 ZSWIM4

Column: pone.0113105.s001.xls-UP_and_DOWNREGULATED_GENES-SIMA_DOWNREGULATED
Genes (457): ABCA1 ABHD1 ACBD5 ACSL5 ACVRL1 ADAM23 ADAMTS1 ADAMTS2 ADAMTS3 ADAMTSL1 ADAMTSL4 ADGRG2 ADORA2B AHNAK AJUBA AKAP12 ALLC AMHR2 AMOT ANGPT1 ANGPTL6 ANKRD34A APBA1 APH1A APOE AQP10 AQP3 ARHGAP6 ARHGEF26 ARHGEF6 ARSK ART5 ASTN2 ATOH8 ATP7A B4GALT6 BAMBI BBS9 BCAR3 BDH2 BEND4 BHLHE41 BLVRB BMF BMPR1B BST2 C1QL4 C1R C1orf54 CABCOCO1 CACNA1G CACNA2D2 CARMIL1 CASQ1 CATSPERZ CBLN2 CCDC74B CCDC88B CCDC9B CD177 CD248 CD9 CDC14C CDH4 CHGB CHRFAM7A CHRM1 CHRNA7 CHST15 CHST3 CIMAP1B CLMN CLPB CLXN CMPK2 CNIH3 CNN1 CNN2 CNTFR CNTLN COL4A2 COL5A1 COL6A2 COL9A3 COLEC12 COPZ2 COX8C CPED1 CPPED1 CPT1A CRABP2 CRLF1 CRYGC CSDC2 CSRP1 CTSC CTSH CTSL CTSV CUX2 CXCL16 CYB561 CYBRD1 DAAM2 DBP DEFB131A DEPTOR DHRS2 DHRS3 DLC1 DLG2 DLX4 DNAJC22 DOK4 DPYD DRC1 DRC7 DUSP2 EDNRA EEPD1 EFNB1 EGLN3 EHD2 ELOVL7 EMB EML5 ENHO ENOX1 EPAS1 EPB41 ETS1 EVC EVPLL EXPH5 FAM114A1 FAM167A FAM43B FAXDC2 FBXO4 FGF1 FGFR2 FGFR3 FGL1 FKTN FLNC FLT3LG FOSB FOXE3 FRAS1 FRY FRZB FUT1 FZD4 FZD8 GABARAPL1 GALNT6 GALR2 GAP43 GCHFR GEM GFRA2 GLI1 GLIPR2 GLIS1 GMFG GNG11 GPER1 GPM6B GPR155 GPR22 GPR68 GREM2 GRIA3 H2AC25 H2AC6 H2BC12 H2BC18 H2BC21 HACD2 HAND1 HEATR5A HEG1 HELB HES1 HES4 HGF HIVEP1 HMGCLL1 HNMT HOGA1 HOXA5 HOXC5 HOXD1 HPCAL4 HR HS3ST5 HSBP1L1 HSDL2 HTR1E HTR2B HTR4 ID1 ID2 ID3 IER3 IL11RA IL13RA2 IL20RA IQSEC2 ITGB3 ITPR1 KCNK1 KCNK4 KCNMA1 KCNQ3 KCNT1 KCTD16 KDELR3 KIF26B KITLG KLF9 KLHDC7B KLHL5 KRT19 KRT32 KRT80 KRT83 LAMC1 LAYN LDHD LDLRAD4 LGALS3BP LGR5 LIMCH1 LKAAEAR1 LMO1 LPAR1 LPCAT2 LRRN3 LSR LUM LURAP1L LYN MAB21L1 MAP3K5 MAP7 MCHR1 MED20 MELTF METRNL MICAL2 MID1 MITF MLKL MMP2 MRC2 MSL3 MSX2 MTUS1 MTUS2 MXRA8 MYCL MYH15 NACC2 NAV2 NCAM2 NDNF NEDD9 NEK1 NFIA NHLRC4 NIPAL2 NIPAL3 NLRX1 NOX4 NPB NPHP3 NPL NPR1 NPW NPY NPY2R NRTN NTNG1 NTS OAF OAS3 OASL ODAM OLFML2A OPRM1 OR4C15 OSR2 P2RY6 PABPC4L PAG1 PAPPA PCDH20 PCGF1 PCGF5 PDE4A PDE8B PDLIM2 PDLIM5 PERM1 PI15 PIEZO1 PLAT PLCB1 PLCE1 PLPP4 PLPPR4 PLXNA4 POPDC2 PPARG PPEF1 PPP1R13B PRIMA1 PRKCH PRLHR PROCR PROSER2 PRPH PRRX2 PRSS12 PRXL2C PSTPIP2 PTAR1 PTGER2 PTPRB PTPRE PTPRH PTPRN PTPRR PTPRU PYGL QKI RAB20 RAB31 RB1CC1 RCN3 RD3 RDH10 RET RGS16 RGS4 RGS5 RHBG RIMS1 RIPOR3 RPH3A RSAD2 S100A3 S100A4 S100B SAMD11 SCARF2 SCGN SCN2A SDC3 SDC4 SEMA5A SGSM1 SH3BGRL3 SHISA3 SIRT4 SLC10A4 SLC2A12 SLC31A2 SLC34A3 SLC35F3 SLC4A2 SLC52A1 SLC6A15 SLC7A11 SLC8A3 SLITRK6 SMAD6 SMAD7 SMAD9 SMARCA2 SNAI1 SNAI2 SNX7 SOCS3 SOHLH1 SORCS1 SOX2 SOX5 SOX6 SPATA4 SSPN STAC STAT6 STING1 STK3 STX3 SULT1C4 SUSD5 SYN2 SYNE3 SYNGR1 SYTL2 SYTL4 TAFA5 TAL2 TBX1 TBX3 TESC TFPI2 TFRC TGFB1 TGFBI TGIF1 THSD4 TJP2 TLX2 TMC6 TMEM102 TMEM108 TMEM119 TMEM171 TMEM200B TMEM38B TMIE TMOD1 TMT1A TNFRSF14 TNFSF12 TNS2 TRIM6 TRIM7 TTC8 TYRO3 UBE2QL1 UNC5B UNC93B1 USP28 VEGFA VIM VIP VIPR2 VLDLR VSIG10L WDR74 XAF1 ZAR1 ZC3H12B ZFP36 ZG16B ZMYND12 ZNF217 ZNF316 ZNF385D ZNF536 ZNF541 ZNF81
